Paper: PMC3338199
Gene lists read by software from the paper's tables and supplementary files (Rummagene). Names were converted to human gene symbols, whatever the organism studied; row order is not kept.

Column: v1.xml-Table_2-Unnamed_1
Genes (13): A2M, CKB, GOT2, HSP90AB1, HSPA8, MAPT, PKM, PLEC, PSMA1, STXBP1, TNR, UCHL1, VCAN
